Gene lists read by software from the paper's tables and supplementary files (Rummagene). Names were converted to human gene symbols, whatever the organism studied; row order is not kept.

Genes (13): AAAS, ABCA1, ABCB1, ABCB6, ABCC1, ABL1, ABO, ACOD1, ACP5, ANKRD13C, ELANE, PGAM5, SLC7A11
Column: 41598_2025_18867_MOESM1_ESM.xlsx-Supplementary_Information_1-IKBKB

Genes (16): ABCB1, ABCC1, ABL2, ACADM, ACE, ACKR3, ACSM3, ADAM17, AKT1, ANKRD9, ARSB, ATG5, BCL2, DECR1, KEAP1, MMP1
Column: 41598_2025_18867_MOESM1_ESM.xlsx-Supplementary_Information_1-NFKB1

Genes (16): ABCC2, ABHD6, ADAM10, ADM, ADSL, AGER, AGFG1, AIFM1, AMH, APEX1, APP, ATG7, ATP6V0C, BCL2L1, INF2, MPO
Column: 41598_2025_18867_MOESM1_ESM.xlsx-Supplementary_Information_1-CA9

Genes (16): ABL1, ACCS, ADAM17, AHCY, AHR, AIRE, AKT1, APP, ARF1, ATF2, ATM, BECN1, BMF, CAMP, CD2AP, CD68
Column: 41598_2025_18867_MOESM1_ESM.xlsx-Supplementary_Information_1-CHUK

Genes (15): ACE2, ADAM17, AHI1, ANXA1, ARNT, ATF2, ATM, ATOX1, ATR, B2M, BRMS1, CDC42, CLTA, PADI4, PDLIM1
Column: 41598_2025_18867_MOESM1_ESM.xlsx-Supplementary_Information_1-IKBKG

Genes (12): ACP5, ACTN4, AGFG1, AHR, ARNT, ATP6V0C, ATP7A, BCL2, BRCA2, CAV1, CDH1, CTSB
Column: 41598_2025_18867_MOESM1_ESM.xlsx-Supplementary_Information_1-RELA

Genes (14): ACSS2, AHI1, AKR1C1, ARPC1B, ATP7B, BCL2, BCL2L1, BID, BRD2, CHEK2, CTNNA1, CTSC, MYH9, SLC8A1
Column: 41598_2025_18867_MOESM1_ESM.xlsx-Supplementary_Information_1-NFKB1A

Genes (15): ADAM17, AKAP13, ANXA1, BCL2L1, BCL6, BID, BRAF, CALR, CASP8, CCDC22, CRYBA1, CTSF, CYBB, MIA, MYH10
Column: 41598_2025_18867_MOESM1_ESM.xlsx-Supplementary_Information_1-Unnamed_9

Genes (15): ADGRL4, AKT1, AP5Z1, BMP2, BRCA1, BTG3, BTK, CASP1, CCK, CDC42, COX19, CTSK, DAPK2, IQGAP1, MYH14
Column: 41598_2025_18867_MOESM1_ESM.xlsx-Supplementary_Information_1-Unnamed_10

Genes (14): ADIPOQ, ANXA1, APC, BMPR2, BRCA2, CAD, CASP3, CCL28, CDV3, CTSL, DECR1, E2F1, FLNA, MT2A
Column: 41598_2025_18867_MOESM1_ESM.xlsx-Supplementary_Information_1-Unnamed_11

Genes (15): ADM, AOC3, APEX2, BRD4, C5, CASP3, CCN2, CKB, CRX, EIF2AK1, FLNB, GALNS, IKBKG, PRND, RHOA
Column: 41598_2025_18867_MOESM1_ESM.xlsx-Supplementary_Information_1-Unnamed_12

Genes (15): ADSL, APC, APOL1, CASP1, CASP6, CCR2, CD74, CSNK2A2, CST7, F3, GLA, ITGA5, PRNP, RNF146, TLN1
Column: 41598_2025_18867_MOESM1_ESM.xlsx-Supplementary_Information_1-Unnamed_13

Genes (14): AHR, APEX1, APP, CASP3, CASP8, CD53, CDKN2A, CTSB, CTSK, FLVCR1, GLB1, ITGB1, MYL6, SCO1
Column: 41598_2025_18867_MOESM1_ESM.xlsx-Supplementary_Information_1-Unnamed_14

Genes (15): ACTB, AHSG, APEX2, ARIH1, CASP6, CAV1, CD69, CPAP, CTSK, DAPK3, FXN, GUSB, MAP3K7, RUBCN, SCO2
Column: 41598_2025_18867_MOESM1_ESM.xlsx-Supplementary_Information_1-Unnamed_15

Genes (15): AICDA, APP, ARPC1B, CASP8, CD86, CHUK, CXCL12, CYP1A2, DSTN, EEF1A2, GCLC, HGS, MCL1, SLC31A1, UVRAG
Column: 41598_2025_18867_MOESM1_ESM.xlsx-Supplementary_Information_1-Unnamed_16

Genes (14): AKR1C1, ASIP, ATF2, CAPZB, CCL27, CD8A, CREB1, DDIT3, EGFR, ERN1, GZMB, IGF2R, MYBBP1A, SLC31A2
Column: 41598_2025_18867_MOESM1_ESM.xlsx-Supplementary_Information_1-Unnamed_17

Genes (13): AKT1, AOC1, ASXL1, ATF4, CDC42, CXCL2, CXCL8, EBP, EPHA2, GFAP, HAMP, KIT, NOTCH1
Column: 41598_2025_18867_MOESM1_ESM.xlsx-Supplementary_Information_1-Unnamed_18

Genes (13): AKT1S1, AQP1, ATF2, ATP12A, CHUK, CXCR4, CYCS, ELANE, GIGYF2, HGF, HIF1A, LAMP3, NTRK2
Column: 41598_2025_18867_MOESM1_ESM.xlsx-Supplementary_Information_1-Unnamed_19

Genes (13): ANGPT2, AQP2, ATM, ATP1A3, COMP, CYBB, EGF, ERAP1, GML, HIF1A, HMOX1, LAT, PDK4
Column: 41598_2025_18867_MOESM1_ESM.xlsx-Supplementary_Information_1-Unnamed_20

Genes (12): ANGPTL2, ATP4A, ATR, BACE1, CYCS, EGFR, ERN1, HMGA2, HMGB1, HMOX2, MAP6, PIK3CA
Column: 41598_2025_18867_MOESM1_ESM.xlsx-Supplementary_Information_1-Unnamed_21

Genes (13): ANGPTL4, ATR, BCL2, BECN1, DUSP5, EPHB2, FAS, GALT, HMGB1, HNRNPC, KDR, MCOLN1, PTK2
Column: 41598_2025_18867_MOESM1_ESM.xlsx-Supplementary_Information_1-Unnamed_22

Genes (13): ANPEP, BCL2, BCL2L1, CYP1A1, EBI3, EZR, FASLG, GLB1, HMOX1, HSPB1, LCN2, NAPSA, PTRH2
Column: 41598_2025_18867_MOESM1_ESM.xlsx-Supplementary_Information_1-Unnamed_23

Genes (13): ANXA1, BCL2L1, BID, DAXX, EGFR, FAIM2, FASN, GLP1R, HNRNPK, HTRA2, LTF, NEU1, SIK1
Column: 41598_2025_18867_MOESM1_ESM.xlsx-Supplementary_Information_1-Unnamed_24

Genes (13): ANXA13, BCS1L, BMP2, ENTPD1, FAS, GZMB, HAMP, HSF1, HTRA2, IFNA1, MAPK8, NPC1, SNAI2
Column: 41598_2025_18867_MOESM1_ESM.xlsx-Supplementary_Information_1-Unnamed_25

Genes (13): AOX1, BDNF, BRCA1, ERBB2, FASLG, HK1, HSPB1, IFNA2, KAT5, MAP1LC3A, MT2A, NPC2, SRC
Column: 41598_2025_18867_MOESM1_ESM.xlsx-Supplementary_Information_1-Unnamed_26

Genes (11): APP, BMP2, BRCA2, FASN, FGF2, HSPD1, IFNG, KDM1A, MT1A, P2RX7, STK11
Column: 41598_2025_18867_MOESM1_ESM.xlsx-Supplementary_Information_1-Unnamed_27

Genes (13): ARIH1, BRAF, BRD4, FN1, FOS, IKBKG, IL10RB, IL6, MAPK14, MT1B, PCSK9, PMAIP1, TFDP1
Column: 41598_2025_18867_MOESM1_ESM.xlsx-Supplementary_Information_1-Unnamed_28

Genes (12): BMAL1, BRAP, BTG3, FOLH1, HSPB1, IL1A, INS, INSIG1, MAPKAPK2, PIK3CD, PRKN, TLE1
Column: 41598_2025_18867_MOESM1_ESM.xlsx-Supplementary_Information_1-Unnamed_29

Genes (13): ARPP21, BRD2, CADM1, FOXP3, IKBKG, IL1B, ISG15, KAT8, MCL1, MT1E, PIK3CG, S100A8, TSC2
Column: 41598_2025_18867_MOESM1_ESM.xlsx-Supplementary_Information_1-Unnamed_30

Genes (12): ARSB, BRD4, CALD1, FRZB, IL1A, IL1R1, JUN, KDR, MDM2, MT1F, PLA2G15, S100A9
Column: 41598_2025_18867_MOESM1_ESM.xlsx-Supplementary_Information_1-Unnamed_31

Genes (12): ASL, CADM1, CASP3, GBP1, IL3RA, JUN, LAMP3, LCN2, MGMT, MT1G, SGSH, SLC11A1
Column: 41598_2025_18867_MOESM1_ESM.xlsx-Supplementary_Information_1-Unnamed_32

Genes (12): ASPRV1, CALD1, CCDC88A, GCLC, KDR, LEP, MAOA, MAP2K7, MT1H, MUC1, SLC11A1, SLC11A2
Column: 41598_2025_18867_MOESM1_ESM.xlsx-Supplementary_Information_1-Unnamed_33

Genes (12): ASPSCR1, CCL2, CD28, GOLPH3, KRAS, MAPK1, MAPK3, MAPKAPK2, MT1HL1, NBN, SLC11A2, SOD1
Column: 41598_2025_18867_MOESM1_ESM.xlsx-Supplementary_Information_1-Unnamed_34

Genes (12): ATP6AP2, CCN2, CD2AP, HAVCR2, KRT18, MAPK14, MAPK8, MAX, MT1M, NPM1, SLURP1, SRI
Column: 41598_2025_18867_MOESM1_ESM.xlsx-Supplementary_Information_1-Unnamed_35

Genes (12): ATP6V0C, CCR1, CDC42, HGF, MAPK1, MAPK3, MCL1, MEFV, MT1X, PARP1, SMPD1, TF
Column: 41598_2025_18867_MOESM1_ESM.xlsx-Supplementary_Information_1-Unnamed_36

Genes (12): B3GALNT1, CD40, CDCA7L, HK1, MAPK14, MAPK8, MET, MPO, MT3, PLK3, TFDP1, VPS51
Column: 41598_2025_18867_MOESM1_ESM.xlsx-Supplementary_Information_1-Unnamed_37

Genes (11): BCAR3, CD47, CDK4, CDX2, MAPK3, MAPKAPK2, MS4A1, MT4, MTOR, PMAIP1, TFRC
Column: 41598_2025_18867_MOESM1_ESM.xlsx-Supplementary_Information_1-Unnamed_38

Genes (11): BCL10, CDC42, CDK7, CHGA, MAPKAPK2, MAX, MT2A, NFE2L2, NLRP6, POLD1, TP53
Column: 41598_2025_18867_MOESM1_ESM.xlsx-Supplementary_Information_1-Unnamed_39

Genes (10): BCL2, CDK9, HSPA8, MDM2, MXD1, MYD88, NPC1, PYCARD, SNCA, TP63
Column: 41598_2025_18867_MOESM1_ESM.xlsx-Supplementary_Information_1-Unnamed_40

Genes (12): BCL6, CDKN2A, CDKN3, COMMD1, HMGB1, MET, MYLIP, NFKB1, PIK3CB, S100A9, SH3GL2, TSPO
Column: 41598_2025_18867_MOESM1_ESM.xlsx-Supplementary_Information_1-Unnamed_41

Genes (12): BCR, CDKN3, CPAP, CUTC, HDAC6, HNRNPC, NFKB1, NFKBIA, NOCT, PIKFYVE, SIRT1, YWHAE
Column: 41598_2025_18867_MOESM1_ESM.xlsx-Supplementary_Information_1-Unnamed_42

Genes (12): BCS1L, CHUK, CORO1A, CPAP, HSPB8, NFKB2, NGF, OSTF1, PRKAA1, TFAP4, XIAP, YWHAQ
Column: 41598_2025_18867_MOESM1_ESM.xlsx-Supplementary_Information_1-Unnamed_43

Genes (12): BID, CEP250, CKLF, IFNGR2, MYC, NFKBIA, NOS3, PDXK, PRKAA2, STEAP2, TFDP1, VAMP8
Column: 41598_2025_18867_MOESM1_ESM.xlsx-Supplementary_Information_1-Unnamed_44

Genes (12): ADRB2, BLNK, CFD, COL4A2, IGF1, NTRK1, PAK1, PLEKHM1, PRKN, SLC39A6, STEAP3, TFDP2
Column: 41598_2025_18867_MOESM1_ESM.xlsx-Supplementary_Information_1-Unnamed_45

Genes (11): BAX, BMP2K, CFH, COMT, IGFBP3, PARP1, PNO1, RAB7A, RIMS2, STEAP4, TNF
Column: 41598_2025_18867_MOESM1_ESM.xlsx-Supplementary_Information_1-Unnamed_46

Genes (11): ATP7A, BMPER, CIITA, CPE, IL10RB, PIK3CA, PPIA, RASGRP1, RUBCN, SLC11A2, TNFRSF1A
Column: 41598_2025_18867_MOESM1_ESM.xlsx-Supplementary_Information_1-Unnamed_47

Genes (11): ARRB1, BMPR2, CIT, COX17, CREB1, DCN, IL16, PIK3CB, PSPH, SIRT1, TP53
Column: 41598_2025_18867_MOESM1_ESM.xlsx-Supplementary_Information_1-Unnamed_48

Genes (11): AP1S3, BTG3, CP, CSF2, CSNK2A1, IL18, MMUT, PIK3CD, PTCRA, SIRT2, TP63
Column: 41598_2025_18867_MOESM1_ESM.xlsx-Supplementary_Information_1-Unnamed_49

Genes (12): ARF1, BTK, CSNK2A1, CSNK2A2, FKBP4, IL18R1, PIK3CG, PRKCB, RNASE2, SFXN1, SLTM, ZBTB32
Column: 41598_2025_18867_MOESM1_ESM.xlsx-Supplementary_Information_1-Unnamed_50

Genes (12): ARSA, BNIP3, BZW1, CSNK2A2, CTNNB1, HEPH, IL1R1, MYC, PLA1A, PSEN1, SKAP2, SNCA
Column: 41598_2025_18867_MOESM1_ESM.xlsx-Supplementary_Information_1-Unnamed_51

Genes (12): ATP7B, ATRX, C1S, CTNNB1, CTSD, CWC15, HEPHL1, IL23A, PLA2G1B, RAF1, SLC11A1, SOS1
Column: 41598_2025_18867_MOESM1_ESM.xlsx-Supplementary_Information_1-Unnamed_52

Genes (12): C3, CCND1, CTSC, CTSS, DAPK3, IL33, MMGT1, PLA2G2A, RASA1, SNRPE, SREBF2, YWHAZ
Column: 41598_2025_18867_MOESM1_ESM.xlsx-Supplementary_Information_1-Unnamed_53

Genes (12): AURKA, C5, CTSL, DNMT3A, E2F1, IDUA, IL4, PARK7, PLA2G2D, RB1, SRR, TAB2
Column: 41598_2025_18867_MOESM1_ESM.xlsx-Supplementary_Information_1-Unnamed_54

Genes (12): C5AR1, CUX1, DR1, FADD, GCLM, IL6, LAPTM4B, PLA2G4A, RELA, TBC1D8, TLR8, UBB
Column: 41598_2025_18867_MOESM1_ESM.xlsx-Supplementary_Information_1-Unnamed_55

Genes (12): C8G, CXCL2, DSP, FAS, HYAL2, ITGAL, NEDD4, PLA2G5, RIPK1, SOX4, TBXA2R, TP53INP2
Column: 41598_2025_18867_MOESM1_ESM.xlsx-Supplementary_Information_1-Unnamed_56

Genes (12): CA1, CXCL3, DUSP4, FASLG, LCN2, PLA2G6, PRICKLE1, RNASE1, SMAD4, SNAI2, TFRC, TPCN2
Column: 41598_2025_18867_MOESM1_ESM.xlsx-Supplementary_Information_1-Unnamed_57

Genes (12): ASAH1, CADM1, CP, CXCL8, EBI3, LDHD, MLKL, PIK3R1, PRF1, RPS6KA1, TNFRSF25, TRIM21
Column: 41598_2025_18867_MOESM1_ESM.xlsx-Supplementary_Information_1-Unnamed_58

Genes (12): BAD, CALD1, CD63, CDKN1B, CYCS, ECD, LRBA, PRKCB, RIPK1, RPS6KB1, TRIB3, TSPO
Column: 41598_2025_18867_MOESM1_ESM.xlsx-Supplementary_Information_1-Unnamed_59

Genes (12): BBC3, CAPG, CHEK1, DAAM1, EDN1, FUCA1, LRP1, PSMB5, RIPK3, SHC1, USP13, VWF
Column: 41598_2025_18867_MOESM1_ESM.xlsx-Supplementary_Information_1-Unnamed_60

Genes (12): CASP6, CDKN1C, DDIT3, EDN3, FOXM1, LZTFL1, PSMB7, SLTM, SORT1, TLR3, XIAP, ZBTB17
Column: 41598_2025_18867_MOESM1_ESM.xlsx-Supplementary_Information_1-Unnamed_61

Genes (12): ARF1, CASP8, DHODH, EGF, HOOK1, MARK3, PLK1, PSMD1, RET, SMPD1, TNF, UVRAG
Column: 41598_2025_18867_MOESM1_ESM.xlsx-Supplementary_Information_1-Unnamed_62

Genes (12): BAX, CAST, DNMT3B, EGFR, FDX1, MET, PSMD2, RNASE3, SP1, SRC, STK11, TSG101
Column: 41598_2025_18867_MOESM1_ESM.xlsx-Supplementary_Information_1-Unnamed_63

Genes (12): CAT, CDKN1A, DUSP5, EIF4EBP1, LIAS, MOK, PSMD8, STAT1, TP73, TSC1, UBE2Z, XRCC2
Column: 41598_2025_18867_MOESM1_ESM.xlsx-Supplementary_Information_1-Unnamed_64

Genes (12): ABCG2, CAV1, CHEK2, DYRK3, EMP1, LIPT1, MSX2, PSME3, SMAD3, SYK, UCHL1, USE1
Column: 41598_2025_18867_MOESM1_ESM.xlsx-Supplementary_Information_1-Unnamed_65

Genes (12): ANXA6, CCK, DLD, EBP, ERCC2, FBXW7, MYD88, NR4A3, PCBP4, PLK1, PTGS2, TAB1
Column: 41598_2025_18867_MOESM1_ESM.xlsx-Supplementary_Information_1-Unnamed_66

Genes (12): BCAP31, BOK, CCL2, CTSE, DLAT, EDN1, EZH2, FGFR1, NGF, RAF1, TAB2, U2AF1
Column: 41598_2025_18867_MOESM1_ESM.xlsx-Supplementary_Information_1-Unnamed_67

Genes (12): AGA, BAX, BNIP3L, CBX8, CCL21, DAPK1, EIF2AK3, FAP, NLRP3, PDHA1, RELA, TGFB1
Column: 41598_2025_18867_MOESM1_ESM.xlsx-Supplementary_Information_1-Unnamed_68

Genes (12): CCAR2, CCL27, CLTB, EPAS1, EPHA2, FGF2, IFNA17, MYB, OSBP, PDHB, RIPK1, TNF
Column: 41598_2025_18867_MOESM1_ESM.xlsx-Supplementary_Information_1-Unnamed_69

Genes (12): ATG7, CASP4, CCL7, CD44, CTSZ, ERBB2, FRZB, FTH1, MTF1, PDE4DIP, RNASE1, TNFAIP3
Column: 41598_2025_18867_MOESM1_ESM.xlsx-Supplementary_Information_1-Unnamed_70

Genes (11): CCN2, CD44, DCN, GADD45B, GLS, LGMN, MLH1, NGFR, PPA1, RPS6KB1, TNFRSF1A
Column: 41598_2025_18867_MOESM1_ESM.xlsx-Supplementary_Information_1-Unnamed_71

Genes (12): CCRL2, CDKN2A, CYP2E1, EMP2, EZH2, GDF15, MSH2, NAGLU, NOL3, PRKAB1, SERPINF2, TNFRSF25
Column: 41598_2025_18867_MOESM1_ESM.xlsx-Supplementary_Information_1-Unnamed_72

Genes (12): CD19, EZR, FGF23, GCSH, GEN1, GSN, PSAP, PTH, RACK1, SP1, TNFRSF6B, USP28
Column: 41598_2025_18867_MOESM1_ESM.xlsx-Supplementary_Information_1-Unnamed_73

Genes (11): CD2, F2R, GIGYF2, HDAC6, MSH6, NME5, RAB9A, SLC22A17, STOML2, TNFSF10, TXNDC5
Column: 41598_2025_18867_MOESM1_ESM.xlsx-Supplementary_Information_1-Unnamed_74

Genes (11): ABCA5, CD27, CD81, FAS, GML, IFNA13, PCNA, RARA, SLC9A1, TFDP1, TP53
Column: 41598_2025_18867_MOESM1_ESM.xlsx-Supplementary_Information_1-Unnamed_75

Genes (11): CD274, CDK2, FASN, GATA2, GOT1, KAT2A, NQO1, RBM5, TGFB1, TMPRSS6, TXN
Column: 41598_2025_18867_MOESM1_ESM.xlsx-Supplementary_Information_1-Unnamed_76

Genes (11): BNIP3, CD28, FASTK, FIS1, GPNMB, LGALS9, LYN, MIF, PTPN13, RELB, TNF
Column: 41598_2025_18867_MOESM1_ESM.xlsx-Supplementary_Information_1-Unnamed_77

Genes (11): ALOX12, CAPZB, CD2AP, FBN1, GRK6, MYC, PLK2, RAB12, RHOD, TNFRSF1A, UBQLN2
Column: 41598_2025_18867_MOESM1_ESM.xlsx-Supplementary_Information_1-Unnamed_78

Genes (11): BNIP3, CD38, DAXX, EIF2AK2, EPHB4, FDXR, GSK3B, NUPR1, RAB14, RPS6KB1, TNFSF10
Column: 41598_2025_18867_MOESM1_ESM.xlsx-Supplementary_Information_1-Unnamed_79

Genes (11): CD4, ERCC4, FGF2, GDNF, HDAC2, MAP1LC3B, RHOB, RNASE3, S1PR1, TP53, TPT1
Column: 41598_2025_18867_MOESM1_ESM.xlsx-Supplementary_Information_1-Unnamed_80

Genes (11): ANTXR1, CD40, FN1, HGF, HRAS, LRRK2, PIK3R3, PLK2, SAA1, SYT7, VEGFA
Column: 41598_2025_18867_MOESM1_ESM.xlsx-Supplementary_Information_1-Unnamed_81

Genes (11): CD40LG, CDK5R1, DYNLL1, FOS, HIF1A, MRE11, PIK3R1, RAB27A, SCD, VIM, VPS52
Column: 41598_2025_18867_MOESM1_ESM.xlsx-Supplementary_Information_1-Unnamed_82

Genes (10): CCNB1, CD46, EEF1A1, GAK, PTK2, S100A13, SGPL1, TCF3, TP53BP2, ZFYVE9
Column: 41598_2025_18867_MOESM1_ESM.xlsx-Supplementary_Information_1-Unnamed_83

Genes (11): CD47, CDK1, CP, CREBBP, ECHS1, GAPDH, GBP1, HMGA2, LEFTY1, SIRT5, SLC17A5
Column: 41598_2025_18867_MOESM1_ESM.xlsx-Supplementary_Information_1-Unnamed_84

Genes (11): AP1G1, CD48, E2F1, GCLC, HMGCR, MYC, PCCA, RPS6KA2, SLC11A1, TGFB2, TOP2A
Column: 41598_2025_18867_MOESM1_ESM.xlsx-Supplementary_Information_1-Unnamed_85

Genes (11): ADRB2, BAX, CD69, CDC27, CTSH, FANCI, GDF15, HNF4A, RNASE3, SFN, SLC6A1
Column: 41598_2025_18867_MOESM1_ESM.xlsx-Supplementary_Information_1-Unnamed_86

Genes (11): AIMP2, BCL2L11, CD74, EP300, FBXO5, GLB1, HDAC3, HSP90AA1, HYAL1, RNH1, SLTM
Column: 41598_2025_18867_MOESM1_ESM.xlsx-Supplementary_Information_1-Unnamed_87

Genes (11): ANXA3, CD8A, CEBPA, FBXL5, GNAS, GTSE1, HSPB8, LAMP1, RAB7A, SMAD2, SOD1
Column: 41598_2025_18867_MOESM1_ESM.xlsx-Supplementary_Information_1-Unnamed_88

Genes (11): ARR3, BCL2A1, CDC42, DEDD, GDF2, GOLGB1, HRAS, IDO1, RIPK2, SOS1, VAMP7
Column: 41598_2025_18867_MOESM1_ESM.xlsx-Supplementary_Information_1-Unnamed_89

Genes (11): ATG5, BAD, BRCC3, CDH1, ELK1, GOLPH3, HFE, IFIT1, PIK3R1, SH3BP4, SOX9
Column: 41598_2025_18867_MOESM1_ESM.xlsx-Supplementary_Information_1-Unnamed_90

Genes (11): ATG5, CD164, CDK4, DCTN4, EP300, GPNMB, GSN, IFIT2, MELTF, PPP2R1A, STAT1
Column: 41598_2025_18867_MOESM1_ESM.xlsx-Supplementary_Information_1-Unnamed_91

Genes (11): BECN1, CDK9, DOCK1, GSK3B, IGF1, INHBA, LIPA, LMNA, MT3, RFC3, STAT3
Column: 41598_2025_18867_MOESM1_ESM.xlsx-Supplementary_Information_1-Unnamed_92

Genes (11): BNIP3L, CEL, ELOVL5, GTF2B, IL1A, LAMP2, NAIF1, NUMA1, PTK2, RPA1, STAT5B
Column: 41598_2025_18867_MOESM1_ESM.xlsx-Supplementary_Information_1-Unnamed_93

Genes (10): CAPN1, CFI, H2AX, HOOK2, IL1B, NEO1, SMAD3, SYK, TGFBR1, TNFRSF1B
Column: 41598_2025_18867_MOESM1_ESM.xlsx-Supplementary_Information_1-Unnamed_94

Genes (11): BAD, CGA, CREBBP, DAP, HGF, HNRNPM, IL6, LAMTOR5, MAP3K1, PRNP, TBCA
Column: 41598_2025_18867_MOESM1_ESM.xlsx-Supplementary_Information_1-Unnamed_95

Genes (11): ACTG1, BAK1, CHPT1, DAPK2, HGFAC, IKBKE, INS, NCOA3, RNF128, SCO2, TFDP2
Column: 41598_2025_18867_MOESM1_ESM.xlsx-Supplementary_Information_1-Unnamed_96

Genes (11): AP4B1, CASP9, CHUK, CYLD, DNM1L, HHEX, INF2, IVNS1ABP, SLC25A37, TGFB2, TLE1
Column: 41598_2025_18867_MOESM1_ESM.xlsx-Supplementary_Information_1-Unnamed_97

Genes (10): ATP6V0D1, BAX, BCL3, CISH, FOXO1, JTB, KIF22, MAP3K7, TGM2, TLR4
Column: 41598_2025_18867_MOESM1_ESM.xlsx-Supplementary_Information_1-Unnamed_98

Genes (10): BTG2, CASP4, CMA1, COMMD1, FZD5, GALC, KDM5B, LGALS1, RALBP1, UGCG
Column: 41598_2025_18867_MOESM1_ESM.xlsx-Supplementary_Information_1-Unnamed_99

Genes (10): CDC25C, CMAS, CUL1, DFFB, FTL, GABARAPL1, KRAS, LGALS8, TGFBRAP1, USP9X
Column: 41598_2025_18867_MOESM1_ESM.xlsx-Supplementary_Information_1-Unnamed_100

Genes (10): CMIP, CNOT9, DCN, HMOX1, LNPK, MICU1, NOTCH2, PIK3R3, SRPX, VCAM1
Column: 41598_2025_18867_MOESM1_ESM.xlsx-Supplementary_Information_1-Unnamed_101

Genes (11): ABCA2, COL11A2, FOXO3, GSN, HMOX2, LEPR, MAPK13, MAX, PCGF2, THEM4, VIM
Column: 41598_2025_18867_MOESM1_ESM.xlsx-Supplementary_Information_1-Unnamed_102

Genes (11): COL4A2, GADD45A, HNF1B, LMNA, LZTS1, M6PR, MCIDAS, PEA15, TMC8, TPX2, WNT5A
Column: 41598_2025_18867_MOESM1_ESM.xlsx-Supplementary_Information_1-Unnamed_103

Genes (11): BTBD9, CLTC, COL4A5, EP300, HNRNPC, MDM2, MDM4, MTDH, NFATC1, PSIP1, XCL1
Column: 41598_2025_18867_MOESM1_ESM.xlsx-Supplementary_Information_1-Unnamed_104

Genes (11): CPB2, CTSG, ETS1, HJV, HSP90AA1, MET, MMP7, MTMR3, NUMA1, PML, RECQL
Column: 41598_2025_18867_MOESM1_ESM.xlsx-Supplementary_Information_1-Unnamed_105

Genes (11): AP1M2, BIRC2, CIB2, CPE, HSPB1, LCK, MKI67, NEDD4, PRMT1, SENP2, THBS1
Column: 41598_2025_18867_MOESM1_ESM.xlsx-Supplementary_Information_1-Unnamed_106

Genes (11): ACADL, BIRC3, CLN3, CPOX, DAXX, HSPD1, MNAT1, NOD1, SMC1A, TGFBR1, TMPRSS6
Column: 41598_2025_18867_MOESM1_ESM.xlsx-Supplementary_Information_1-Unnamed_107

Genes (11): ACD, ATRX, CPQ, ICAM1, MNT, PSMB9, PTPN22, SLC30A7, TMSB15A, TNFRSF1B, TP73
Column: 41598_2025_18867_MOESM1_ESM.xlsx-Supplementary_Information_1-Unnamed_108

Genes (11): CHGB, CR2, IGF1R, MAP2K1, MAP3K1, MUC1, RAB1B, SPNS1, WARS2, WNT1, YWHAG
Column: 41598_2025_18867_MOESM1_ESM.xlsx-Supplementary_Information_1-Unnamed_109

Genes (11): ANKRD1, AP1S2, BMF, CREM, FGFR4, ID3, IGFBP3, MAPK7, MYCBP2, RAB5A, WEE1
Column: 41598_2025_18867_MOESM1_ESM.xlsx-Supplementary_Information_1-Unnamed_110

Genes (11): BABAM1, BMP6, CRIP2, DNM2, IKBKG, NBN, PRKCA, SLC6A2, SQSTM1, TGFBR2, WNK1
Column: 41598_2025_18867_MOESM1_ESM.xlsx-Supplementary_Information_1-Unnamed_111

Genes (11): BABAM2, CCND1, CRISPLD2, EYA2, IL15, NBPF10, NRAS, PPT1, RPS6KA2, TBK1, WWC1
Column: 41598_2025_18867_MOESM1_ESM.xlsx-Supplementary_Information_1-Unnamed_112

Genes (11): BCL2L12, CRTAP, EEF1A1, IL18, MOAP1, NCAPG2, RPS6KA3, SCARB2, TFEB, TPM1, XRCC4
Column: 41598_2025_18867_MOESM1_ESM.xlsx-Supplementary_Information_1-Unnamed_113

Genes (11): BAK1, CLU, CRYGC, DMBT1, HOOK3, HRAS, ID4, IL1A, NFE2L2, SCARA5, TRIM13
Column: 41598_2025_18867_MOESM1_ESM.xlsx-Supplementary_Information_1-Unnamed_114

Genes (11): ACTR2, BAP1, CASP9, CSF2, DDX5, IL6, LSR, NFIA, SLC39A5, ULK1, VPS53
Column: 41598_2025_18867_MOESM1_ESM.xlsx-Supplementary_Information_1-Unnamed_115

Genes (11): AURKB, CREBBP, CSNK2A1, DIABLO, DYRK2, IL6R, LAT2, NINL, NMT1, PSMA4, VDAC1
Column: 41598_2025_18867_MOESM1_ESM.xlsx-Supplementary_Information_1-Unnamed_116

Genes (11): ALOX12, CAMK2A, CCL14, CSNK2A2, EIF4E, EYA3, IL6ST, NLRP2, PSME1, XBP1, XIAP
Column: 41598_2025_18867_MOESM1_ESM.xlsx-Supplementary_Information_1-Unnamed_117

Genes (11): ARG2, CTF1, DAB2, FLCN, FOXO4, IL9, MLLT11, NOS1, RAB20, RHOA, SRC
Column: 41598_2025_18867_MOESM1_ESM.xlsx-Supplementary_Information_1-Unnamed_118

Genes (11): BCAT2, CDK11B, CTLA4, DFFB, H2AX, IP6K1, MYB, NPAT, RTL10, SLC7A8, TRIM65
Column: 41598_2025_18867_MOESM1_ESM.xlsx-Supplementary_Information_1-Unnamed_119

Genes (11): ABCB9, ATP7A, BTG1, CTSC, CTTN, HIC1, IP6K2, KCNH4, NPM1, PPP1R13B, PSMD12
Column: 41598_2025_18867_MOESM1_ESM.xlsx-Supplementary_Information_1-Unnamed_120

Genes (11): CCL15, CDK5, CTSF, DNASE2, IKBKE, IRF1, MAP2K5, NR3C1, PIK3R3, PSG2, SLC39A10
Column: 41598_2025_18867_MOESM1_ESM.xlsx-Supplementary_Information_1-Unnamed_121

Genes (11): CUX1, GADD45G, IFT88, ING2, IRF7, LAMTOR1, MAP3K11, MAPK13, NUP35, RNF2, STEAP3
Column: 41598_2025_18867_MOESM1_ESM.xlsx-Supplementary_Information_1-Unnamed_122

Genes (11): CX3CL1, DYNLL2, HOOK1, IRF9, MAP3K2, NUSAP1, RASIP1, RNF8, RORA, TMEM106B, TOP2A
Column: 41598_2025_18867_MOESM1_ESM.xlsx-Supplementary_Information_1-Unnamed_123

Genes (11): BMP1, CTSV, CXCL10, EP300, HSPA9, ISG15, MAPK8IP2, PAFAH1B1, RHAG, SFRP2, TLR6
Column: 41598_2025_18867_MOESM1_ESM.xlsx-Supplementary_Information_1-Unnamed_124

Genes (10): ATG14, CDH6, CXCR6, ITGA5, MAPK9, PAK1, SMAD4, SNAI1, STEAP1, WWOX
Column: 41598_2025_18867_MOESM1_ESM.xlsx-Supplementary_Information_1-Unnamed_125

Genes (11): BIRC2, CYGB, FUT4, ITGAL, LRRK2, MICA, MKNK1, PANK2, UBE2B, VPS33B, YWHAH
Column: 41598_2025_18867_MOESM1_ESM.xlsx-Supplementary_Information_1-Unnamed_126

Genes (11): BIRC3, CYP11A1, ITGB3, MMRN1, NR0B2, PCNA, PDGFB, PDK1, SLC39A4, TRAK1, UIMC1
Column: 41598_2025_18867_MOESM1_ESM.xlsx-Supplementary_Information_1-Unnamed_127

Genes (11): ARSG, CYP1A2, DDIT4, EGR1, HADHA, IVD, MAP2K1, MR1, PDPK1, PFN1, PHB2
Column: 41598_2025_18867_MOESM1_ESM.xlsx-Supplementary_Information_1-Unnamed_128

Genes (11): CYP4F3, HADHB, IVNS1ABP, PIK3CD, POLD2, PRKCA, PRLR, RAC1, REG3A, SNX5, VPS39
Column: 41598_2025_18867_MOESM1_ESM.xlsx-Supplementary_Information_1-Unnamed_129

Genes (11): ACTN4, AKT3, ATOX1, CYTIP, HEXB, JAG1, PLAU, RACK1, RBX1, RPL29, TPCN1
Column: 41598_2025_18867_MOESM1_ESM.xlsx-Supplementary_Information_1-Unnamed_130

Genes (11): CCNH, CHMP5, DBNL, IMMT, JUN, LIMK1, PLK3, PRKDC, SQSTM1, TCF7L1, VCP
Column: 41598_2025_18867_MOESM1_ESM.xlsx-Supplementary_Information_1-Unnamed_131

Genes (11): BAD, DDC, GATA4, IREB2, JUND, MTM1, NDRG1, POC1A, RBP4, THRA, TNFRSF10B
Column: 41598_2025_18867_MOESM1_ESM.xlsx-Supplementary_Information_1-Unnamed_132

Genes (11): CASP9, DDIT3, KDM5B, PLA2G3, POLD1, PRKCD, RAP1GDS1, SPTLC2, TIE1, TNFSF12, UBE2Z
Column: 41598_2025_18867_MOESM1_ESM.xlsx-Supplementary_Information_1-Unnamed_133

Genes (11): DDR1, DIABLO, FGF13, GOLGA2, HIPK2, KITLG, PPP1CA, SLC30A1, TNIK, UNC5B, VPS41
Column: 41598_2025_18867_MOESM1_ESM.xlsx-Supplementary_Information_1-Unnamed_134

Genes (11): AKTIP, APAF1, DDX19A, ITGB1, KDM4A, LGALS3, PPP1R10, RGCC, SLC30A4, USE1, XIAP
Column: 41598_2025_18867_MOESM1_ESM.xlsx-Supplementary_Information_1-Unnamed_135

Genes (11): BLM, CFLAR, DDX41, MAPK14, PRCC, PSAP, PSEN2, RAB39A, SLC31A1, SRC, TAL1
Column: 41598_2025_18867_MOESM1_ESM.xlsx-Supplementary_Information_1-Unnamed_136

Genes (11): ACVR1, CRIP1, DES, KIF14, KRIT1, MAPK8, PRKCB, PRKDC, SNAP23, STEAP2, USP10
Column: 41598_2025_18867_MOESM1_ESM.xlsx-Supplementary_Information_1-Unnamed_137

Genes (11): A1CF, AKT2, ATG12, DHODH, FADD, KIFC1, MARCKSL1, PLA2R1, PSEN1, SNAPIN, STEAP4
Column: 41598_2025_18867_MOESM1_ESM.xlsx-Supplementary_Information_1-Unnamed_138

Genes (11): APOLD1, ATG4A, CAPN1, CDCA7, DMD, DNAJC6, MARK3, PRKCD, PSMB5, TTC7A, UBE2N
Column: 41598_2025_18867_MOESM1_ESM.xlsx-Supplementary_Information_1-Unnamed_139

Genes (11): ATP6V1A, CDKN2B, DMTN, ETS1, GBA1, MAT2A, MCM3AP, PRKCQ, PSMB7, RFWD3, SLC8B1
Column: 41598_2025_18867_MOESM1_ESM.xlsx-Supplementary_Information_1-Unnamed_140

Genes (11): ACADS, CDKN2D, CISD2, DPEP1, GGA2, HBEGF, IL1RAP, MAP3K8, MBTPS2, NNT, PSMD1
Column: 41598_2025_18867_MOESM1_ESM.xlsx-Supplementary_Information_1-Unnamed_141

Genes (11): ACO1, ARAF, CCNA2, DUSP28, FBXL2, GGA3, IRAK1, MCAT, PAQR4, PSMD2, RAB7A
Column: 41598_2025_18867_MOESM1_ESM.xlsx-Supplementary_Information_1-Unnamed_142

Genes (11): BDH2, CASP10, DTL, DYNAP, FEZ1, KANK1, MCL1, PCGF2, PSMD8, RIPK2, TCIRG1
Column: 41598_2025_18867_MOESM1_ESM.xlsx-Supplementary_Information_1-Unnamed_143

Genes (11): DYRK3, ETFA, GALNT2, KDM4B, MKI67, PITX2, PSME3, RPA3, SLC31A2, SMAD4, TPP1
Column: 41598_2025_18867_MOESM1_ESM.xlsx-Supplementary_Information_1-Unnamed_144

Genes (11): ATP2C1, EAF2, EHD3, FBXO31, GDNF, MAPT, MLXIP, PRKAR1A, PTEN, SRSF7, TXNRD2
Column: 41598_2025_18867_MOESM1_ESM.xlsx-Supplementary_Information_1-Unnamed_145

Genes (11): DISC1, EBI3, MADD, MMP1, MSX1, MT3, PSAP, PSMD14, PTPA, RAB34, RPS6KA3
Column: 41598_2025_18867_MOESM1_ESM.xlsx-Supplementary_Information_1-Unnamed_146

Genes (11): ACYP2, CEBPB, EDNRA, MAP4K4, MTUS1, PGK1, PTPN11, RAC1, SLC46A1, SYF2, VPS54
Column: 41598_2025_18867_MOESM1_ESM.xlsx-Supplementary_Information_1-Unnamed_147

Genes (11): AIF1, AP1M1, DHRS3, ECI1, EEF1A2, ING4, MAPK4, NAAA, PIK3R4, PTPN6, SMAD7
Column: 41598_2025_18867_MOESM1_ESM.xlsx-Supplementary_Information_1-Unnamed_148

Genes (11): ARF1, BECN2, CAMKK2, EHMT1, MTCH2, MYO6, NAMPT, PDPK1, PIM2, RAB11A, SMURF2
Column: 41598_2025_18867_MOESM1_ESM.xlsx-Supplementary_Information_1-Unnamed_149

Genes (11): BCL3, CANX, CFLAR, CTSA, ELANE, NDUFB7, PLAGL1, PRXL2C, RAB1A, SLC39A7, SPHK1
Column: 41598_2025_18867_MOESM1_ESM.xlsx-Supplementary_Information_1-Unnamed_150

Genes (11): ALAS2, CLEC1B, ELK3, GADD45A, NEU1, RAB12, RASA1, SFN, SNX27, THBS2, TRAF2
Column: 41598_2025_18867_MOESM1_ESM.xlsx-Supplementary_Information_1-Unnamed_151

Genes (11): ATP6V0D2, CPT1A, EMB, ETS2, HPX, MDM4, NFE2L2, RAB3GAP2, RB1, TNFRSF10B, UBA52
Column: 41598_2025_18867_MOESM1_ESM.xlsx-Supplementary_Information_1-Unnamed_152

Genes (11): APAF1, ATP6AP1, DCLRE1C, ENTPD1, MEF2D, NFKB1, PRMT1, RERE, REV3L, TFR2, USP10
Column: 41598_2025_18867_MOESM1_ESM.xlsx-Supplementary_Information_1-Unnamed_153

Genes (11): ACAA2, ADAM12, BCL2L10, DESI1, EPHA2, IDS, NFKBIA, RBX1, RNPC3, RPS6KB2, SH3GLB1
Column: 41598_2025_18867_MOESM1_ESM.xlsx-Supplementary_Information_1-Unnamed_154

Genes (11): ATP6V0A4, BAG4, BCL2L11, BNIP3L, EPHA3, HFE, ISCU, NGF, RPS6KB1, SATB1, SLC17A9
Column: 41598_2025_18867_MOESM1_ESM.xlsx-Supplementary_Information_1-Unnamed_155

Genes (11): C1D, CDK5RAP3, EPX, GNPTAB, MCUR1, MFN2, NFKBIB, NLRP3, RRM2, SMAD1, TIGAR
Column: 41598_2025_18867_MOESM1_ESM.xlsx-Supplementary_Information_1-Unnamed_156

Genes (11): AP3B1, CLSPN, CRYAB, ERAP1, MTAP, NDFIP1, NPC1, PRKCH, RUNX1, SKP1, TP53INP1
Column: 41598_2025_18867_MOESM1_ESM.xlsx-Supplementary_Information_1-Unnamed_157

Genes (11): ATP6V0A1, CTNND1, CUL4A, ENDOG, ERCC2, MYCT1, NR5A1, PRKCI, SDC1, SLC39A14, UBQLN1
Column: 41598_2025_18867_MOESM1_ESM.xlsx-Supplementary_Information_1-Unnamed_158

Genes (11): CASP7, CUL4B, CXADR, ERG, FADD, MANBA, NDRG3, NXF1, PCCB, SDCBP, UBQLN4
Column: 41598_2025_18867_MOESM1_ESM.xlsx-Supplementary_Information_1-Unnamed_159

Genes (11): CXCL13, CYBRD1, ERCC6, EVA1C, IKBKB, NTHL1, OASL, SERTAD2, SORL1, TNFRSF10D, USP33
Column: 41598_2025_18867_MOESM1_ESM.xlsx-Supplementary_Information_1-Unnamed_160

Genes (11): BMP4, CYP19A1, ERCC8, EZH2, NUBP1, OSBP, PHF8, SH2B1, TRAF6, VPS18, WBP11
Column: 41598_2025_18867_MOESM1_ESM.xlsx-Supplementary_Information_1-Unnamed_161

Genes (11): EPHA1, EYA1, F3, GM2A, ID1, NEK7, OSTF1, PITPNC1, PRKCZ, SHC1, SLC39A8
Column: 41598_2025_18867_MOESM1_ESM.xlsx-Supplementary_Information_1-Unnamed_162

Genes (11): ARHGDIB, BMP8A, FABP1, FTHL17, FZR1, GDF11, KIF13A, PAFAH1B1, PPBP, SIK1, SREBF1
Column: 41598_2025_18867_MOESM1_ESM.xlsx-Supplementary_Information_1-Unnamed_163

Genes (11): BMPR1A, FAF1, FAS, HCLS1, HEBP2, HIPK1, MYO7A, PAGR1, PPP1R12A, SINHCAF, ST8SIA4
Column: 41598_2025_18867_MOESM1_ESM.xlsx-Supplementary_Information_1-Unnamed_164

Genes (11): ATG4B, CASP10, FASN, HADH, ITGB5, LAPTM5, MAEL, MAP3K5, PDE4DIP, RDX, SIRT1
Column: 41598_2025_18867_MOESM1_ESM.xlsx-Supplementary_Information_1-Unnamed_165

Genes (11): ETFA, FBF1, GUK1, MAP4K1, MECOM, PDGFB, POLB, PPP3CC, RHOB, SIRT2, VAMP2
Column: 41598_2025_18867_MOESM1_ESM.xlsx-Supplementary_Information_1-Unnamed_166

Genes (11): ABCB7, ATP6V0A2, FCER2, FYN, HAX1, MAPK8IP1, MTA1, PFKFB3, RBBP8, RSRC1, SIRT7
Column: 41598_2025_18867_MOESM1_ESM.xlsx-Supplementary_Information_1-Unnamed_167

Genes (11): CTSO, FCGR2B, IFI16, MADD, NRP2, PGF, PPP2CA, RFC1, SDAD1, SLC40A1, SLTM
Column: 41598_2025_18867_MOESM1_ESM.xlsx-Supplementary_Information_1-Unnamed_168

Paper: PMC12475116 (part 1 of 4)
